Paper: PMC12084602
Source: Rummagene, which extracts columns of genes from supplementary tables. Genes are given as human symbols even where the study used another organism, and not in the table's order.

Column: 41598_2025_Article_1971.nxml-Table_1-Unnamed_6
Genes (10): TP53BP2 ZNF618 KIF26B GRM7 VAX1 TBX18 TMCC3 SCFD2 MACROH2A1 PDGFRA

Column: 41598_2025_1971_MOESM1_ESM.xlsx-S6-Unnamed_3; 41598_2025_1971_MOESM1_ESM.xlsx-S7-S7_Deduplicated_genes_annotated_to_adaptive_regions_of_indicine_ancestry
Genes (479): ABCA10 POU2F1 PARD6G NCKAP1L CPSF1 KRT78 TMCC3 SLC66A2 EXOC2 PYCR3 GABRB3 ECSCR MAP3K12 NBEA ASB7 NRBP2 SIX6 CHI3L1 SOAT2 MACROH2A1 IGFBP6 KISS1 TBX19 KCNN2 SELENOS UBE3A KRT5 SLC38A3 TUBB2B NR2C1 MYOT CACNG4 HOXC9 SNAP25 ADNP2 GML SH2D5 CACNG5 SP7 ATP5MC2 NR4A1 RBBP5 DDOST NQO2 SLC22A23 GALNT6 PSMG4 ATP9B KRT3 RARG ZMYND10 REEP5 ZNF34 PSMA3 PIK3C2B NFATC1 ZPBP RBM6 IL9 MBP TMEM81 SPATA24 FIGNL1 ALG5 RHOJ UBE2D2 SLC33A2 TXNDC15 ATP2B4 ECE1 KRT79 SP1 COG6 SLX4IP ADORA1 FAM13B ZNF16 POGK CAMLG GNAT1 GRB10 IRF4 PPP1R16A LRRC24 RBFA ITGA5 GPT MKKS SMAD5 GRINA MAEL SACK1H MAGEL2 ACVR1B DNAJC18 CDC50B GNAI2 HOXC12 HSPA9 KRT86 ADAMTS17 GFRA3 DDC EGR1 UPP1 SLC23A1 RBM15B USP48 SHARPIN MYBPH UBXN10 PINK1 HNRNPA0 CBX5 C1QA CD247 CEP83 ETF1 BOP1 AAAS GPR161 KRT8 DSTYK AMZ2 MAFA TMCC2 CDC25C RECQL4 SPOCK1 RTN1 ELK4 RPL8 TGFBI PLCB4 CLDN12 COX7C NAPRT TEX264 LECT2 DCAF1 CXCL14 STARD13 NPFF SLC61A1 FREM2 WNT4 SYT16 NFE2 KRT74 MYLK4 CDC42 HYAL1 TRMT5 SLC38A6 TRIM36 SERTM1 SPATC1 SAR1B SNAPC1 C1QC PARP10 WDR97 VWC2 PDE1B ANKRD33 COPZ1 L3HYPDH FOXF2 PPP2R5E CISH IFRD2 TRPC4 CSAD TIGD5 MAF1 RFXAP JAG1 EPHA8 EXOSC4 EEF1D EXOSC8 PROB1 PAK5 CYB561D2 KRT6B LAMP5 HOXC11 ZNF7 CDK18 MPZL1 RCSD1 ANKEF1 SLC45A3 HP1BP3 KIF20A DGAT1 HNRNPA1 DOCK3 MROH1 KRT4 KLHDC8A ALDH1A3 PLXNC1 KRT77 CCDC198 ARMH4 C1QB PLA2G2F STOML3 CNTN2 KLHL2 DDX46 PPFIA4 PRKCH HOXC8 LRRN2 HYAL2 PKD2L2 ABCA5 ITGB7 GMDS SPMIP7 PLEC EIF4B PRELP LRRC9 GOLT1A MEF2A NHLRC3 KDM3B ABCA6 PRKAR1A KRT71 FAM43B LACTBL1 PAIP2 SMAD9 ZNF385A NUAK2 KRT80 OPTC KRT72 SUPT20H SERPINB9 SLC25A48 JADE2 TMEM115 YTHDC2 HGH1 SCRIB RFC3 SLC35F4 SERPINB1 NFASC BIN2 IKZF1 NME5 ADCK5 RGS9 ETNK2 FGD6 HEMK1 GALR1 LINS1 TLL1 PCNX4 CELA1 KRT75 SMUG1 SLC16A6 JKAMP PCBP2 CERS3 ATF7 MUL1 ILDR2 CREG1 SLC52A1 HOXC4 CACNG1 EIF4G3 NDUFA12 LHFPL6 VPS28 LDLRAD2 KRT2 LRRK1 MCC MZB1 ZNF623 MAPKAPK3 DAAM1 ARSG RHPN1 SEC24A DCP2 KRT82 FMOD LY6H RIPK1 KRT1 MRPL33 SMAGP SPRYD3 ZNF707 WNT8A PPM1A CTNNA1 SOX13 GPA33 SIX1 PLEKHA6 DUSP22 MPC2 RBM46 NPY2R ZFTRAF1 MAP9 KCNG2 ABCA9 CATSPER3 CCDC166 HOXC5 GPR135 KLHL3 ZNF740 CYC1 ZC3H11A KRT85 ATG101 HOXC13 DHRS7 PUF60 RAP1GAP NDN FAM53C SEMA3F SEMA3B PROSER1 TIMM9 HELZ REN KRT84 NREP BTG2 SRP19 FAM20A LY6E COMMD5 CDA KCNH5 BRD8 KCNJ16 GPAA1 MAP2K6 C14orf39 NAA30 GFUS PITX1 TIFAB MAB21L1 GTSF1 HSF1 PDS5B PRKCA ALPL CALCOCO1 LEMD1 KL TXNL4A VSTM2A CDC23 SLC60A1 ABCA13 CELA3B KIF17 AMHR2 VWA5B1 GNA13 DACT1 SCRT1 MROH6 DCAF6 KRT7 POU6F1 HOXC6 PPP1R15B SFT2D2 ADCY10 APC VEZT GPX4 PLA2G2C OPLAH SIX4 KRT83 DAZAP2 MANF ACVRL1 HOXC10 HSPG2 ESPL1 C8orf33 METAP2 PPP1R1A TIPRL PRR13 SLC4A8 LRRC14 PFDN5 RAD54L2 TUSC2 CATSPERQ TMEM192 DCLK1 TMX4 CHSY1 ARID4A SUN3 MNAT1 LRRTM2 MSMO1 TARBP2 ARHGAP39 STING1 MDM4 FZD1 RBM5 MAPK15 LAX1 KRT18 ZBTB40 CACNA2D2 RPL36 REEP2 HIF1A GABRA5 APOH GPR84 KIFC2 FOXH1 COBL SCX USP44 ZBED6 TONSL NPRL2 POSTN CAMK2N1 BPHL RASSF1 LSMEM2 SIL1 EPB41L4A TADA1 KCNJ2 KRT81 KRT73 KIAA0586 CCDC175 SCN8A CCNA1 ZC3H3 NEUROG1 FBXL6 PLCB1 TRPC7 TAMALIN ACTR10 WRNIP1 SPART AXIN2 MYOG AP5M1 CPE EPHB2 GSDMD SLC39A4 TNS2

Column: 41598_2025_1971_MOESM1_ESM.xlsx-S11-Unnamed_1
Genes (50): CPT1C FA2H PPP1R13L UCHL1 AK9 CENPU CWC15 APC SPAST ITGB2 UMPS BCO2 B3GALNT2 SNAPC4 RPIA DGKG NDN KIT TFB1M EDAR SOWAHB IFT80 CAD ATR SLC39A4 REN EXOSC4 OPA3 HMX1 ALX4 KRT71 MED22 TTF1 KIR2DS1 MANBA DSPP ADAMTS3 CSN2 EVC2 PRKG2 BCKDHA APOB F11 FGFR3 MC1R CLDN16 KRT5 LYST LRP4 ASS1
